Source: Rummagene, which extracts columns of genes from supplementary tables. Genes are given as human symbols even where the study used another organism, and not in the table's order.

Genes (256): AAK1, AARS1, ABCC6, ABHD4, ADGRG3, ADM2, AGA, AKNA, ALDH1L2, AMIGO1, AMY2B, ANGPTL8, ANKRD11, ANKRD24, ANTXR2, APOL6, AREG, ARHGEF2, ASAP3, ASNS, ASS1, ATF3, ATF4, ATF5, ATXN2L, BACE1, BAMBI, BBC3, BCAS3, BCAT1, BCDIN3D, BEND6, BEST1, BMF, BRD4, BUD31, C1RL, C2CD2L, C5AR1, C8B, CAPN5, CARD9, CARS1, CBX4, CCAR1, CCDC122, CCDC17, CCPG1, CD55, CDNF, CEBPB, CEBPG, CGRRF1, CHAC1, CHCHD10, CHIC2, CHMP4C, CLGN, CLIP1, CNOT10, COLEC11, COX10, COX19, CSTA, CTH, CTNS, CYP1A1, CYP21A2, CYP4F11, CYP4F12, CYP4F3, DCAF10, DDIT3, DDX21, DGKQ, DUSP12, DYDC2, DYSF, EIF1, EIF2S2, EIF4EBP1, EIF5, ELFN1, EPHA1, EPRS1, ERN1, ESRRA, F7, FAM20A, FAM241A, FAM43A, FANCE, FBLL1, FBXO32, FURIN, FUT1, FYRD1, GABARAPL1, GARS1, GLRX2, GOT1, GTF2IRD1, GTPBP2, H2AC6, HERPUD1, HSPA9, HSPBAP1, IARS1, IFRD1, IGFBP1, IL11, IL22RA1, INHBE, INPP1, ITPKC, JDP2, KCNMB3, KIF21B, KLF15, KLF7, KLHDC7B, KRCC1, LARP6, LEMD2, LMO4, LRRC2, LRRTM4, LTB4R, LURAP1L, MAFG, MAP1B, MAP1LC3B, MAP3K10, MARS1, MASP1, MED10, METRNL, MKKS, MMP11, MNX1, MOCOS, MON1A, MORN4, MR1, MTHFD1L, MTHFD2, MYCL, MYO10, NAGS, NARS1, NATD1, NIPAL3, NR1H4, NT5C3A, NUPR1, ORC5, OSCAR, P2RX1, PABPC1L, PCK2, PCNX3, PHETA1, PHGDH, PLCD3, PMAIP1, POLR3C, PROSER2, PRSS8, PSAT1, PSKH1, PSPH, PTPRH, PYCR1, QRICH2, QRSL1, RAB37, RELB, RGS5, RHBDD1, RIPK2, RNF187, RNF41, RSL24D1, RUNDC3B, RWDD2B, SARS1, SERPINB8, SESN2, SH3BP2, SH3KBP1, SH3TC1, SHMT2, SLC17A2, SLC1A4, SLC1A5, SLC22A11, SLC22A15, SLC25A38, SLC26A1, SLC26A11, SLC29A3, SLC35F6, SLC3A2, SLC43A1, SLC6A9, SLC7A11, SLC7A5, SLC7A9, SMIM14, SMOX, SMPD1, SRC, ST8SIA5, STC2, STK40, STOML1, TARS1, TAT, TATDN3, TECTB, THAP2, TIMM44, TLCD2, TMEM129, TMEM150B, TMEM167B, TMEM268, TMEM63B, TMPRSS3, TNS2, TOR3A, TRIB3, TRPM4, TSC22D3, TSEN15, TXNIP, TXNL4B, ULBP1, UNC5B, UTP4, VASN, VLDLR, WARS1, WDR31, WHR1, XPOT, YARS1, YPEL5, ZBED3, ZBTB7B, ZC3H6, ZC3H8, ZCCHC7, ZFAND1, ZFAND3, ZNF853
Column: EMS114750-supplement-Supplementary_Table_6.xlsx-Up-regulated_after_Dox_299-Gene_ID
Caption: of 163 (54.5%) of them were abrogated by A-485 (Extended Data Fig. 6f and **Supplementary Table 6**)

Genes (253): AAK1, AARS1, ABCC6, ABHD4, ADGRG3, ADM2, AGA, AKNA, ALDH1L2, AMIGO1, AMY2B, ANGPTL8, ANKRD11, ANKRD24, ANTXR2, APOL6, AREG, ARHGEF2, ASAP3, ASNS, ASS1, ATF3, ATF4, ATF5, ATXN2L, BACE1, BAMBI, BBC3, BCAS3, BCAT1, BCDIN3D, BEND6, BEST1, BMF, BRD4, BUD31, C1RL, C2CD2L, C5AR1, C8B, CAPN5, CARD9, CARS1, CBX4, CCAR1, CCDC122, CCDC17, CCPG1, CD55, CDNF, CEBPB, CEBPG, CGRRF1, CHAC1, CHCHD10, CHIC2, CHMP4C, CLGN, CLIP1, CNOT10, COLEC11, COX10, COX19, CSTA, CTH, CTNS, CYP1A1, CYP21A2, CYP4F11, CYP4F12, CYP4F3, DCAF10, DDIT3, DDX21, DGKQ, DUSP12, DYDC2, DYSF, EIF1, EIF2S2, EIF4EBP1, EIF5, ELFN1, EPHA1, EPRS1, ERN1, ESRRA, F7, FAM20A, FAM241A, FAM43A, FANCE, FBLL1, FBXO32, FURIN, FUT1, FYRD1, GABARAPL1, GLRX2, GOT1, GTF2IRD1, GTPBP2, H2AC6, HERPUD1, HSPA9, HSPBAP1, IARS1, IFRD1, IGFBP1, IL11, IL22RA1, INHBE, INPP1, ITPKC, JDP2, KCNMB3, KIF21B, KLF15, KLF7, KLHDC7B, KRCC1, LARP6, LEMD2, LMO4, LRRC2, LRRTM4, LTB4R, LURAP1L, MAFG, MAP1B, MAP1LC3B, MAP3K10, MASP1, MED10, METRNL, MKKS, MMP11, MNX1, MOCOS, MON1A, MORN4, MR1, MTHFD1L, MTHFD2, MYCL, MYO10, NAGS, NARS1, NATD1, NIPAL3, NR1H4, NT5C3A, NUPR1, ORC5, OSCAR, P2RX1, PABPC1L, PCK2, PCNX3, PHETA1, PHGDH, PLCD3, PMAIP1, POLR3C, PROSER2, PRSS8, PSAT1, PSKH1, PSPH, PTPRH, PYCR1, QRICH2, QRSL1, RAB37, RELB, RGS5, RHBDD1, RIPK2, RNF187, RNF41, RSL24D1, RUNDC3B, RWDD2B, SERPINB8, SESN2, SH3BP2, SH3KBP1, SH3TC1, SHMT2, SLC17A2, SLC1A4, SLC1A5, SLC22A11, SLC22A15, SLC25A38, SLC26A1, SLC26A11, SLC29A3, SLC35F6, SLC3A2, SLC43A1, SLC6A9, SLC7A11, SLC7A5, SLC7A9, SMIM14, SMOX, SMPD1, SRC, ST8SIA5, STC2, STK40, STOML1, TARS1, TAT, TATDN3, TECTB, THAP2, TIMM44, TLCD2, TMEM129, TMEM150B, TMEM167B, TMEM268, TMEM63B, TMPRSS3, TNS2, TOR3A, TRIB3, TRPM4, TSC22D3, TSEN15, TXNIP, TXNL4B, ULBP1, UNC5B, UTP4, VASN, VLDLR, WARS1, WDR31, WHR1, XPOT, YARS1, YPEL5, ZBED3, ZBTB7B, ZC3H6, ZC3H8, ZCCHC7, ZFAND1, ZFAND3, ZNF853
Column: EMS114750-supplement-Supplementary_Table_6.xlsx-Up-regulated_after_Dox_299-Gene_name; EMS114750-supplement-Supplementary_Table_6.xlsx-Up-regulated_after_Dox_299-Gene_name_1
Caption: of 163 (54.5%) of them were abrogated by A-485 (Extended Data Fig. 6f and **Supplementary Table 6**)

Genes (141): AARS1, ABCC6, AKNA, ANGPTL8, APOL6, AREG, ASAP3, ASS1, ATF5, BAMBI, BBC3, BCAT1, BMF, BRD4, C5AR1, C8B, CARD9, CBX4, CEBPG, CHCHD10, CLGN, CNOT10, COLEC11, COX10, COX19, CSTA, CTH, CTNS, CYP1A1, CYP21A2, CYP4F11, CYP4F12, CYP4F3, DCAF10, DDX21, DYDC2, DYSF, EIF1, EIF2S2, EIF4EBP1, ELFN1, EPHA1, EPRS1, ERN1, ESRRA, F7, FAM20A, FANCE, FUT1, GOT1, GTF2IRD1, HERPUD1, HSPA9, IARS1, IGFBP1, IL22RA1, INHBE, ITPKC, KCNMB3, KIF21B, KLF15, KLHDC7B, LEMD2, LMO4, LRRC2, LRRTM4, MAFG, MASP1, MKKS, MMP11, MNX1, MOCOS, MON1A, MTHFD1L, MTHFD2, MYCL, MYO10, NAGS, NARS1, NR1H4, NT5C3A, NUPR1, ORC5, P2RX1, PCK2, PCNX3, PHETA1, PHGDH, PROSER2, PRSS8, PSAT1, PSPH, PYCR1, QRICH2, QRSL1, RELB, RGS5, RIPK2, RNF187, RSL24D1, RWDD2B, SARS1, SH3BP2, SH3KBP1, SHMT2, SLC17A2, SLC1A4, SLC1A5, SLC22A11, SLC25A38, SLC26A1, SLC29A3, SLC3A2, SLC43A1, SLC6A9, SLC7A5, SLC7A9, SMOX, STOML1, TAT, TECTB, THAP2, TIMM44, TMEM129, TMEM150B, TMEM63B, TMPRSS3, TOR3A, TRIB3, TSEN15, TXNIP, TXNL4B, UNC5B, UTP4, VASN, XPOT, YARS1, ZBED3, ZC3H8, ZCCHC7, ZNF853
Column: EMS114750-supplement-Supplementary_Table_6.xlsx-CBPp300_activity-dependent_163-Gene_ID
Caption: of 163 (54.5%) of them were abrogated by A-485 (Extended Data Fig. 6f and **Supplementary Table 6**)

Genes (140): AARS1, ABCC6, AKNA, ANGPTL8, APOL6, AREG, ASAP3, ASS1, ATF5, BAMBI, BBC3, BCAT1, BMF, BRD4, C5AR1, C8B, CARD9, CBX4, CEBPG, CHCHD10, CLGN, CNOT10, COLEC11, COX10, COX19, CSTA, CTH, CTNS, CYP1A1, CYP21A2, CYP4F11, CYP4F12, CYP4F3, DCAF10, DDX21, DYDC2, DYSF, EIF1, EIF2S2, EIF4EBP1, ELFN1, EPHA1, EPRS1, ERN1, ESRRA, F7, FAM20A, FANCE, FUT1, GOT1, GTF2IRD1, HERPUD1, HSPA9, IARS1, IGFBP1, IL22RA1, INHBE, ITPKC, KCNMB3, KIF21B, KLF15, KLHDC7B, LEMD2, LMO4, LRRC2, LRRTM4, MAFG, MASP1, MKKS, MMP11, MNX1, MOCOS, MON1A, MTHFD1L, MTHFD2, MYCL, MYO10, NAGS, NARS1, NR1H4, NT5C3A, NUPR1, ORC5, P2RX1, PCK2, PCNX3, PHETA1, PHGDH, PROSER2, PRSS8, PSAT1, PSPH, PYCR1, QRICH2, QRSL1, RELB, RGS5, RIPK2, RNF187, RSL24D1, RWDD2B, SH3BP2, SH3KBP1, SHMT2, SLC17A2, SLC1A4, SLC1A5, SLC22A11, SLC25A38, SLC26A1, SLC29A3, SLC3A2, SLC43A1, SLC6A9, SLC7A5, SLC7A9, SMOX, STOML1, TAT, TECTB, THAP2, TIMM44, TMEM129, TMEM150B, TMEM63B, TMPRSS3, TOR3A, TRIB3, TSEN15, TXNIP, TXNL4B, UNC5B, UTP4, VASN, XPOT, YARS1, ZBED3, ZC3H8, ZCCHC7, ZNF853
Column: EMS114750-supplement-Supplementary_Table_6.xlsx-CBPp300_activity-dependent_163-Gene_name
Caption: of 163 (54.5%) of them were abrogated by A-485 (Extended Data Fig. 6f and **Supplementary Table 6**)

Paper: PMC7116894
